Gene lists read by software from the paper's tables and supplementary files (Rummagene). Names were converted to human gene symbols, whatever the organism studied; row order is not kept.

Genes (2379): FLVCR2, DNM1L, POLR3C, ANAPC1, STRADB, XRN2, CFAP58, PPFIA1, ANTXR1, ETV5, PIGG, SORBS1, DPP10, MEGF10, UBLCP1, LLGL2, KIAA0232, VMP1, ZDHHC5, MAST3, PHC3, RGS9, PTPRA, SLC25A43, ANAPC4, DNA2, SGMS2, NMD3, OSBPL6, TARS2, D2HGDH, TDG, DTNA, CEPT1, ZNF268, USP39, WDR19, GPC5, MRRF, PLEKHM1, SLC39A9, SPAG9, BCL2L2-PABPN1, TDP1, PBRM1, SLC6A6, USP20, LYN, GRHL1, KIF23, BMPR2, NUP58, MYO6, RABEPK, MALRD1, ANAPC2, SCFD1, OPHN1, FAM114A1, FBLN1, TNPO1, SRP54, ZCCHC17, ATXN10, DENND4A, CYLD, MEF2D, DISC1, SHOC2, TNFRSF1B, KAT2B, RAP1GAP2, COL14A1, DTHD1, ABHD2, TMEM117, COG6, GALM, RRM1, ADGRA2, TMEM63B, SAMD4A, SMOC1, RO60, PAK2, DOP1B, GOLM2, GARRE1, HSPA14, CCDC180, OGG1, DOT1L, SLC27A6, RUFY1, BACH1, AKAP8L, STAU1, IFT38, KIF20B, ARFIP1, DNMT3B, ARMC8, BLTP3A, PPP6R2, BIRC6, FOXJ2, ATG7, MTHFD1L, HSPA4, ZC3H7A, CC2D1A, WDR75, HACD3, NUCB2, MTDH, PPP2R3A, PCM1, SLC16A7, ZFAND3, POLR3E, SYT1, ZSWIM4, OAS3, RAB36, PRMT3, SLC6A7, GLRA2, RABGAP1, DNAH1, PPEF1, SLC16A10, ATG4D, BACE2, AHSA1, CAST, NOX4, MYO3A, GPR107, DIP2A, JADE1, CEP89, PHC1, KCNT1, ZNF292, RSPRY1, ITGA6, GYG1, LEPR, MRTFB, CREBBP, EPHX2, NRF1, MAST4, PSMD1, SLC6A11, CTNS, PPWD1, UMPS, DDX27, TMEM135, CD2AP, CRTC3, CACHD1, TACC2, ADAMTS6, GPR137B, BRD8, ZMYM2, PDLIM5, IL27RA, FOXK1, PHEX, CCSER2, LRR1, PKN2, SV2B, ILKAP, SLC1A4, SETBP1, PPP3CC, BTBD7, TBC1D15, CEP128, AKAP7, SMARCA2, PMM1, COL4A3, COL4A5, HGS, ALG3, ZNF546, DCBLD1, UBR2, ZNF282, ATF7IP2, ARHGEF7, USP16, ABHD17B, MASTL, YIPF6, GYS1, RYR3, EVL, SLC9A2, SYT10, LARS2, BRPF3, GRM7, EPHB1, RIMS2, FILIP1, SNCAIP, CLASRP, BICD1, GCLM, IFT88, EXTL3, MPPED1, VPS37A, IPO9, EPHA6, PTH2R, ANKRD13A, KLHL7, HECW1, EXOSC9, SAMD8, PPME1, BICRAL, DTX2, RAPGEF4, MAGI3, CEP295, RNF10, C5orf22, NUP107, RNF214, TTC7A, KIRREL1, ATXN2L, GALNTL6, PRIMPOL, MEF2A, SLC1A6, KIF3B, IQGAP2, DENND4C, SNX2, ADAMTS17, RCOR1, COG2, PRKCZ, FRMD6, DRC2, DMAP1, ATG16L1, NAE1, OCA2, FLI1, SRGAP1, RGS22, FBXO38, TRPM6, ALDH5A1, CFAP57, STX17, SLC25A27, PTK7, DBP, ZMYM6, ZNF283, IL6R, SLC39A12, NFATC3, VCL, PRPF4, SND1, MED13, KCNK2, NRG1, ANK1, RREB1, TMEM260, SLC1A1, ATP6V0A2, RERE, FASTKD1, TBK1, PDGFRL, ADAMTSL1, LPCAT2, ABCA3, TSLIG3B, MAGI2, PKD2, LMF1, ZDHHC2, TRAPPC8, BZW2, WRNIP1, PIAS1, GARNL3, TIAM1, MINDY4, ZFYVE16, LRRC36, CABLES1, TYK2, BICC1, KIF18A, GRK3, PTPRF, TSPAN15, RAE1, ANO3, IRAK2, EXOC4, ATP7A, ITGA4, PKNOX2, ATP11A, SLF2, RAD52, ZNF3, RAD54L2, TTLL4, PDK1, USP53, TNFRSF11A, SPATS2L, CCP110, TARS1, MAP3K13, PTCD3, NAV1, PPP1R10, FARS2, HMGXB4, CEP55, ZFAND2B, IKZF1, NOP9, PDIA5, ELP2, EML4, GLT1D1, ULK1, CAND2, KIZ, EML1, RBL2, RIC8B, FAM161A, SIRT5, ARSK, SNAPC1, NAA15, NUP42, HECTD2, SIRT3, IL20RB, PXYLP1, EIF2A, SKIL, SV2C, PROX1, CDH1, SLC22A15, CROCC, AFF2, PPP1R9A, KDM3B, ZNF384, LAMP1, CASD1, SEMA4A, INTS9, COQ7, NHLRC2, LRRC8B, RHBDL3, TENT4B, QRSL1, FRY, SYNGAP1, ARHGEF12, CEMIP2, PTBP2, DOP1A, CHD2, TBC1D8B, GLRB, FOXN2, ABLIM3, TLL1, EGFR, ZFYVE26, KCNH5, BTAF1, AFDN, DYNC2LI1, ABCC2, STAG2, TNN, NCOR1, UCHL5, TRPS1, L3MBTL2, SLC35E2B, XYLT1, TCERG1, RAB2A, ECT2, PDCD11, NUBPL, KDM8, MAN2B2, PBLD, TANC2, MAPKAPK3, CXADR, WWOX, SLC22A3, KIAA1217, SH3RF1, ACER3, SZT2, ABCC1, USP35, STXBP1, SEC11C, ARIH2, UBE2D1, SHKBP1, STAT6, R3HCC1L, TOX2, JKAMP, ATP2B4, WNK3, ZNF175, AP4S1, CPEB3, STAT2, AKNA, MAP2K5, MGST2, TMOD1, ETFDH, FARP1, NDUFAF5, SLC30A4, POU6F2, AHI1, SMG1, TAB1, HEMK1, EGFLAM, SNRNP48, NEDD4L, CHMP5, ZWILCH, ABHD6, TMEM67, SLC26A4, NPAT, NAV2, AXDND1, FHIP2A, NR1H3, DNAJC6, KDM3A, STAC, KCNC4, DDX50, MTUS2, UBE3B, NFYC, WWC3, TCF7L2, MSH6, HPS3, WRN, STIM2, OXR1, PHAF1, SLC26A11, SPAG6, BMP1, CPT1C, ZBTB16, PPP6R3, EYA4, SEC23IP, ZNF827, RSBN1, WDR43, ATRNL1, MAPDA, NBEAL1, MTCL1, MCPH1, LRGUK, CEP85, ADAP2, KLHL4, SOBP, SECISBP2, NFYA, CNKSR2, CDK15, MYB, DYNC1I1, P2RX7, ZFYVE27, RAD51B, MKLN1, CAPN7, TBCD, SCLY, SPATS2, TTC17, SKOR1, PTPRJ, FANCI, ZC2HC1A, CENPH, NBR1, DMXL1, COCH, LIMK2, PKP4, UBN1, CDK8, KDM6B, AP2B1, SP140, MDGA2, HABP4, TOM1L1, ZNF45, DNAJC2, DYNC1H1, CCNF, LAMC1, FAM149A, ATP10D, TOP3A, WNK1, SLC71A2, FAIM, WDR25, TENT4A, USP25, DCAF17, WDR70, ATRN, SLC12A2, HIVEP1, IMMT, CTDP1, CNST, FAM120B, PAFAH1B2, RAD9B, CNNM2, ZCCHC2, DDX60, ABCC5, JMJD1C, MACF1, SLC6A5, FBXO11, EMC2, HHIP, RIMS1, ZDHHC20, KDM6A, EXOC6B, NUP153, CHRNA5, GRIA4, RPGRIP1, PPP1R12B, NCBP1, DNAH8, TTC12, WFS1, CYB5R4, ITGAV, FAM149B1, EVC, SNX29, CALCOCO2, SEC23B, DAAM2, EHMT1, PRMT2, TBC1D13, AKR1E2, FOXK2, SLC15A2, ESYT1, ANKFN1, MAPKAPK5, ZBTB10, SPEF2, SDK1, TM6SF1, UBN2, RYR2, TSFM, CDKN3, KAT8, KLHDC1, SETDB1, NEO1, TMTC2, PALMD, CGAS, ASB7, RANBP17, ANKRD44, CDK12, MATN2, SIRAL2, PRKG1, SENP6, SMAP1, IQGAP1, DYSF, UVRAG, TUBGCP5, ERMARD, PIK3CA, GPSM2, SLC17A8, RBMS2, GPR158, AURKA, RELCH, RNF17, SLC20A2, FMR1, EP300, RELB, RGL1, ANLN, CDH18, PPP4R4, KAT7, PARVA, INTS8, DCAF6, TRAF2, TPCN1, ZDHHC17, NCOA1, DHDDS, AP1G1, TET1, GREB1L, CEP43, PEX3, PACRG, DDX10, ATF7IP, SPAG16, SMG7, ESYT3, GAPVD1, NIPAL3, CDC14A, DLG1, ALMS1, UNC80, SANBR, TAF1B, MSRB3, TEAD1, PPFIBP2, CARM1, PAPLN, STK4, ZNF618, ST6GALNAC3, GDA, KAT6A, MYO9B, PLEKHA8, CHAF1A, ETFA, ARHGEF28, ZNF143, TBC1D9B, CDH7, TRAPPC11, ITPR1, NECTIN3, FRMD8, SLC4A5, UBL5, NDST3, TTC27, PXK, SYNE1, CLASP1, ACTR5, MCCC1, SMG6, TRMT11, ZBTB46, PDSS1, GALNT2, PANK2, MADD, PLEKHH1, FCHO1, SEZ6L, NKAIN2, TRAPPC12, ARHGEF37, PAPPA2, DCDC2B, HINFP, LDLRAD4, CDK13, SUCO, ZDHHC16, ENPP1, MBD5, DDX6, MAP2, ST3GAL6, HAUS1, GPHN, VPS50, FIRRM, RALYL, ALS2, AMOTL1, ADAM9, CAPRIN1, TTYH2, HELB, SMAP2, ATF6, GYG2, MUSK, FAM120C, CFAP52, PRMT7, SSBP2, AUTS2, NUP160, ANKDD1A, BTBD8, SUGCT, ADK, CDKL5, SCAF8, ANK2, TENT2, FMNL1, SP100, RBPMS, PHLPP1, VAV1, TAX1BP1, VPS35L, SENP7, RIN3, SCAPER, PRKACB, BFAR, MARK2, NEBL, SLIT2, PTCD2, TRIM8, DSG2, ZFAND4, ZNF687, KIAA1328, MCTP2, NAGPA, B3GLCT, MAP3K1, LPIN1, SMARCAL1, SH3RF2, PLPP1, KIAA1671, CNTLN, ZC3H12C, PTPN20, ATP8A2, SETDB2, PTPDC1, FNBP1L, PALS2, IKBKB, TEK, DNM3, CEP250, ULK2, SNX1, DPCD, RNF126, PHTF2, RABGAP1L, RBM33, HDAC3, ZDBF2, SLC30A9, MYO1B, PLCG2, CIT, PARVB, WHAMM, ZEB1, ATP6V0A1, PARN, NMT2, GBA3, GMPPA, EIF4G3, CENPP, KALRN, GPATCH2L, U2SURP, CEP41, TRAFD1, GRIK2, PNPT1, PTPN4, GABPB2, STAB2, CALU, SOAT1, SLC8B1, SPECC1, KNTC1, PHKA2, RFWD3, NDFIP1, DCP2, COL19A1, VPS45, NCAM2, EDC3, METTL17, HERC1, CSRNP3, WDR62, PRKCE, AFG2A, PPARA, CFAP61, ZBTB1, ZC3H6, MAP2K6, CEP126, CUL9, NAA40, SLC9A6, ACER2, SIRT2, LEMD3, TP63, GORAB, XPR1, CCDC150, ATP2C2, YIPF4, CPSF2, NLRC5, DENND3, BCR, AKAP6, INPP5D, HSPA12B, TMC2, IARS2, ADAMTSL3, FGD3, ACAD9, INTS10, RELT, ARID1B, ATP2B1, ATRIP, SPEN, CDC23, NRXN3, CNOT2, CAMSAP1, PRIM2, PTCHD4, ARHGAP44, RIPK1, PAK3, LPP, MEF2C, POLI, NUP35, HSCB, PTPRG, HIF1A, FBXW8, MALT1, PAPSS2, SH3D19, CACNA1E, PHF14, MRS2, FCHO2, TRDN, APLF, SH3GLB1, KDM4C, POLR1B, BLTP1, ANKS1A, TIAM2, GAS2, RALGAPB, ZC3H18, NPR3, DCC, SUPT6H, ANKRD13B, VWA8, DNAH2, INTS3, SUSD1, RNF4, RRP1B, MFN1, DTL, CDIN1, TGFBR1, CENPO, LNPEP, PTPN12, RUNX1, CREBRF, ZBTB49, GAB1, ADAM23, NR6A1, PIGX, ABHD3, PDS5B, KMT5A, USP37, AFG2B, REL, AP5M1, MLLT10, MLX, MIOS, AATF, LMBR1L, SMAD4, UGCG, PCSK2, MFSD11, NAALAD2, PPHLN1, PDCD4, DHX8, UBE2J2, COG3, ARID4A, TBPL1, CECR2, CSF2RB, ROCK2, TYRO3, ITCH, PARP8, NFIB, ASAP2, APAF1, PAAF1, TRRAP, PDPN, SPEG, ALDH3A2, NAV3, USP47, PALLD, CACNA1D, NR2C2, PGS1, DOCK8, LDLRAD3, KDM4B, INTU, CNTNAP2, PNPLA6, SIN3B, RC3H1, TAFAZZIN, MLXIP, ADSL, WIPF2, MED12L, NHS, ATP13A3, NUP54, THNSL2, PABPC1L, WDR5, MCCC2, LRRK2, GRIN3A, ALG6, SORL1, ZNF423, WNK2, ZBTB35, CERS6, FRMD4B, MELK, CROT, MRPL37, CARMIL1, SLC4A4, MITF, TENM2, CCM2, MTMR1, TTC19, RNF144A, SETD2, GPATCH8, KIAA1549, HEPH, POMT1, EDRF1, TRAPPC4, USP43, MX2, MERTK, SORBS2, FCSK, CNNM1, STS, RMND5A, TAMM41, DCUN1D4, DGKD, ARFGEF1, PIK3C2G, WAC, AFMID, BCO2, SIPA1L1, BBOF1, ING5, ENPEP, IL1RAPL1, CAMK1D, IGHMBP2, RASGRP3, MAMDC2, ARAP1, TAB2, TMEM196, CCNY, FNDC3A, ABAT, MYPN, SCEL, REXO5, ACVR1B, CPSF3, INPP5F, ALKBH1, BABAM1, PFKFB4, RUNDC3B, EPB41L5, KIF26B, AKAP11, ACADM, GRM8, PMS1, ERBIN, AMPD3, RPAP3, RASA1, DPP6, LCMT1, SMARCA5, SLC6A9, CLK1, MTREX, CC2D2B, EVI5, METTL25, TOP2B, TMEM120B, CDADC1, ZBTB40, MPHOSPH8, RNF40, CDC6, PDE4DIP, ZNF236, LIG3, ERC1, PLCL2, TDRD7, DNAI4, PTPRQ, ATL1, NAT10, GFM1, ABCA7, RABEP1, SGCE, RAB11FIP3, CREB1, CTIF, SLC16A14, IFNGR2, SLF1, RPS6KA2, MYOCD, SFSWAP, MME, DGKH, PARPBP, NME7, GEMIN5, EPHA3, PRMT8, BLM, NAA16, PALS1, ABCA13, ARHGEF10L, UTP20, UBXN4, FBH1, DNAJC13, VPS13B, PDE8A, DPY19L3, PHACTR4, CEP95, PIGB, ARID3B, MICU3, CCDC134, PIKFYVE, SLC44A3, CDS2, HIPK3, CHM, ITGA9, MGRN1, NECAP2, SPATA7, PARD3B, TUFT1, ESR1, ARL13B, CEP170, METAP1, PARP2, SEC62, NSUN3, QSER1, MAPKBP1, PPIP5K2, ERAP2, PYGL, DCLRE1B, MTR, KMT2B, SNTG1, CUL5, S100PBP, MAST2, HEATR3, RFXANK, GLS, CREM, ZNF410, CC2D2A, NCAPG, RBM5, ARHGAP31, IFT122, CD46, CNIH3, KCNK4, XPO1, PLEKHA6, MTRR, EAF2, RB1, DOCK10, KLHL32, TNRC6A, CCS, MIGA1, BEST1, TRIM25, CBL, RHOT1, MARF1, USP8, CTNND1, GAN, OTOGL, MPP7, TRIP4, DOCK1, ARFGEF3, UNC5D, USP13, USP14, GABRG3, CERT1, PTPRD, CARF, ARCN1, CEP290, NMNAT1, SIDT1, DAW1, KMT2E, GFPT2, FUT8, PIP5K1B, ATG13, HTT, FOXP2, ZNF185, TUBGCP4, MTBP, TMPO, ROBO2, CDC123, PRPF3, ACTR10, SMARCC1, NPAS2, THADA, NEMF, SEC22A, NECAB1, RGS3, RMC1, ATP11B, TSPOAP1, DOK5, TCTN1, IL4R, NTNG1, UPF1, STT3B, PPFIA4, BABAM2, GDAP1L1, FOCAD, SEC24B, E2F3, LPCAT4, ARHGEF26, CPEB4, INTS6L, COL1A2, N4BP2, CHN1, MACROD2, VPS8, WASF3, AGPS, TP53BP1, EVC2, CACNB2, RPS6KB1, ANO4, DNAJC3, DAPK1, ITGA1, PROSER1, ELP4, SCN8A, BDP1, DOCK11, RICTOR, ASH1L, TNRC6C, ASXL1, HMG20A, RXFP1, TOGARAM1, CSPP1, MTPAP, STXBP3, TMEM209, KREMEN1, KCTD20, ATP9A, DGUOK, FBXO16, KIAA1549L, TAF8, LRRC7, HORMAD2, ZNF407, JAKMIP3, RASAL2, LAMA3, GARS1, GTPBP4, VAT1L, HLTF, ARFGEF2, CHODL, SULF1, TET2, SWT1, NUDC, ANKEF1, WDR7, KLHL18, LRP5, AGFG1, C2CD3, ABCC10, NUP205, CWC27, ICE1, HAT1, GMPS, SCUBE3, WDR83, BMPR1A, ATXN2, TUSC3, RIC1, TBC1D1, INVS, RRAGB, RIOK3, PDK3, KCNQ1, RTN4, RC3H2, ENTPD7, ARHGEF17, LRRC49, NDC80, PARP14, ST7L, NPL, FANCM, SHD, TASOR, ALKBH3, HADHB, RHBDD1, CTDSPL2, OSMR, SDCCAG8, REV3L, PATJ, ARHGAP26, IFT56, GINS1, ADARB2, ANO5, MTHFD2L, CCAR1, LRRCC1, PHACTR2, PLPP4, PKHD1L1, GPD2, CDH3, RNF34, PLEKHG2, SGIP1, RTF1, FARP2, PLEKHA2, SYT17, RAD17, PRPSAP2, ZNF512, RCOR3, DECR1, FAM216A, NSD1, N4BP2L2, UNC13C, TAOK1, HADH, KPNA5, NEK6, KAT14, HOOK1, TMEM106A, RFX3, MOCOS, TNS2, ACVR2A, NARF, LRRIQ1, CEP63, MTO1, PACS2, SESN2, HMGCR, PDE4A, ARMC9, KLF7, ELF2, WASHC4, UFL1, PGLS, ARID2, PLXDC2, CDH22, MAP3K20, GALNT17, CEMIP, POLR2A, BTRC, CAP2, CDC16, CENPN, ABL2, GTF2E1, DDX20, TECPR2, SLC38A6, ADGRB3, IGF2R, ZMYM4, MSH4, NQO2, MTG2, MGA, ORC3, CUX1, SLC30A6, SUFU, RCAN3, EFCAB5, CACNA2D3, GIGYF2, RARS2, FIG4, EPC2, TTC23L, ARIH1, WSCD1, TANGO6, ACAD10, PPP1R8, STXBP5, PTPRO, SCRN3, PLEKHG3, GPATCH1, PDE4B, CCSER1, TNKS2, CTNNBL1, SSH2, ANKRD6, FGGY, ADD3, ABHD18, LRRC63, CCDC88A, WDR20, OCRL, MTM1, TRPC1, TBC1D19, NIPBL, INCENP, MICAL2, DNAJC25, SYK, SPAG1, SIPA1L3, EFR3A, FANCE, PGD, CMTR1, NCSTN, MAML2, CDKAL1, ARHGAP23, WDR37, PLEKHH2, CSRNP2, CFAP300, DCLK2, EMSY, PAPOLG, SPDL1, TBCK, PPP2R5C, PDZD2, POLR3B, CCDC171, TRAPPC13, CCDC62, UTP4, CCDC30, PLEKHG1, EXOC6, ITGA7, EPB41L1, TMEM132D, MSH3, NCK2, ODR4, GTF2H1, MLH1, MMS22L, GALK2, FANK1, ITPKC, NHERF1, HEATR5B, GPR137C, PLCL1, NSD2, BMP2K, REPS2, ADGRG6, DLEC1, VRK2, EXOC3, ZNF276, RAB11FIP4, DGKG, MYRIP, IPO7, CATSPERE, ARHGAP5, BBS9, ST3GAL3, TRAF5, SCCPDH, LUC7L, SPATS1, TAPT1, POU2F1, VPS13D, YLPM1, ASH2L, ORC6, MIPOL1, SART1, TULP4, MFSD2A, TMEM131L, CEP164, TCP11L1, ARHGAP24, BCAS3, UST, MED12, NTRK2, RPTOR, SPNS1, ELMOD1, TAF2, HMGXB3, CLCN4, PHRF1, YTHDF1, MRNIP, GBF1, USP4, POLR3F, EIF2AK4, CNOT10, BMPR1B, NFKBIZ, MARK1, FOXRED1, OXSR1, ERLEC1, FNDC1, MGAT5, NKIRAS1, ELMOD3, PPARG, SOCS7, CEP44, DNAI3, URI1, PDE3B, ANO1, FGFR1, GRIN2D, FBLN2, CD109, RECK, ICMT, IL21R, ATAD2B, TSC1, DZIP3, SEMA4B, RNFT2, DNAH9, LIPG, IQCK, TMEM63C, DCTN2, GMEB1, KCNAB1, ZMYM1, RBPJ, FER, PHLDB2, NSMCE2, LRSAM1, RASA2, MINAR1, TMEM62, PKHD1, FAP, SMC4, PTPRK, ZNF445, PHKB, ARPP21, RHOBTB2, PHF2, UBASH3A, CCDC50, IL1RAP, EHBP1, NF1, CEP350, SLC7A6, PLK4, PARP15, ACSL3, DNAH10, EYA1, PSMD13, CDK19, KIF1B, ZNF789, IREB2, AXL, HDAC9, RFC5, DGKA, AGO3, RHOBTB3, TNKS, DGLUCY, TMEM94, NFIX, PCNX4, EIF3M, RNPC3, TFG, RALGPS1, NAALADL2, ZKSCAN5, GEN1, GDPD1, IL1RAPL2, SNRK, IGF1R, SLC47A1, SRP68, MACROH2A2, DARS2, KDM1B, ARMH1, WBP2NL, POLH, ZFYVE9, ODAD4, NCOA3, PGM2, TTLL5, GGNBP2, NLGN1, CFAP221, HBP1, TIA1, CNOT11, RAP1GDS1, RIN2, RNF114, NUP214, SAMHD1, CNTN1, GINM1, NF2, TOM1, NFKB1, RFX4, ACSS3, C8orf34, DAP3, NOSTRIN, KCNH8, SGCD, RASGRF2, CHL1, HIVEP3, GLDN, XKR9, HUWE1, SLC4A1AP, SETD5, CCNK, LETM2, RABGGTA, CYTH4, KLHL20, LTBP1, PDE7B, CUX2, ADAMTS12, WDR76, ALAS1, ORC5, ADD1, TMC5, DIXDC1, GGA1, NBEA, STAM, ABI2, ERO1A, HNF4G, SMC1A, CTDSPL, KCNMA1, TGFB1, RBCK1, MARS1, RAB27B, SNX15, PAN3, ARK2C, MYOM2, PSEN1, ZSCAN25, ERBB2, UBR3, BRCA1, PACS1, KDM1A, CLCN6, TACC1, TTC1, GOLGA5, TPP2, HMCES, FAM193A, ASAP1, CR1, CENPE, KLHL5, SRRM1, SLC4A10, KLHL2, ADGRL2, ZFPM2, PLXNC1, PTK2, FAM76A, PCF11, OTUD3, CTPS1, MIER1, CNTN6, MPND, TNPO2, SLC26A7, ABCG4, ZMPSTE24, SNTB2, AGBL3, MYO18B, HERC5, SYCP2L, STIM1, FRAS1, NAA35, PI4K2B, SLMAP, KPNB1, KIF13A, CAMSAP2, DOK6, APPL2, SCAMP1, DGKZ, SRRM4, ST7, PIWIL2, KCNQ5, DDX42, RPRD2, CD38, RNF111, SYNE2, EYA2, VDAC3, NRXN2, CTBP2, PIBF1, YEATS2, NELL1, LMO7, EDC4, DOCK5, TRMU, MON2, GRM1, TRMT10B, PPP1R16B, FREM1, ZNF76, ACADSB, TDRD9, SOS2, BICDL1, PRKCI, SORCS2, CMIP, TOP6BL, PLAAT1, PPP2R5B, STAMBPL1, TBC1D8, NR3C2, PLD2, TRAF3, UGGT1, KAT6B, HIPK1, MEIS1, ATG4C, ASCC1, TGFBR2, MAST1, ZFC3H1, VWA3B, COBLL1, FNIP2, DHPS, GRHL2, CRISPLD2, DGKE, PRDM2, UBA2, ST3GAL5, CDC40, CCDC170, POLK, RNF25, NCAM1, LNPK, GRAMD1B, THSD4, NUDT9, PLD1, NUP85, NFIA, IFT54, DNAJC16, SLC44A1, KAZN, SLC15A4, AEBP2, GREB1, AKAP13, RIMBP2, UBE3C, CORO2B, SIMC1, LRIG2, ARHGAP28, USP1, TMEM39B, PRRC2C, NAXD, SYN2, APC, COPS7B, PPRC1, STXBP4, KANK1, RBM45, PRRC1, ENGASE, INSC, TTC6, FRS2, SNX9, ARNT2, CMSS1, VIRMA, GTSE1, CCDC158, CCDC159, MRPL22, ACACB, XPO7, TANK, C18orf54, BMPER, PLEKHM2, ZNF160, PHF20, ZNF207, TDRD5, FTO, APLP2, ELMOD2, BANK1, BCKDHB, UNK, MFSD1, DYNC2H1, DUSP22, FAM114A2, ATP9B, NEIL3, CTCF, ADAMTS18, SSH1, INPP4A, GRAMD2B, NDE1, PTPRM, EEPD1, LONP2, ATP2C1, MBNL2, FBXO4, TOR1AIP1, MED30, CATSPERG, PBX1, SMARCAD1, CPNE3, PTPRU, TPX2, MRC1, CCDC81, TAF5, SASH1, MACO1, UHRF2, CLEC16A, CLTC, G2E3, MARVELD2, EXOG, KLB, ABCC3, LHPP, MID1, CNTROB, PRP4K, PCCB, POLA1, PRTFDC1, SF3B3, JHY, BCORL1, SYMPK, APPL1, TRNT1, HIF3A, TRIO, COG1, MYO16, PPP5C, ZBTB20, ERI3, STXBP5L, ADCY2, NLK, STK17A, AOPEP, ABLIM2, ZNF507, KATNAL2, PATL1, CASC3, LRRFIP1, AGO4, AP2A2, CASP8AP2, ABCD3, GUCY1A1, TPM1, TMTC3, RHOD, BROX, IFT43, PTPRE, RAVER2, DLGAP4, SGCG, CNTNAP5, SPIDR, NNT, CLCN3, PLCB1, GRID2, GLDC, TMEM63A, FNDC3B, SLTM, CTR9, ACTN2, NTNG2, DEUP1, ZNFX1, DMBT1, SYNJ2, NFASC, PPIG, RBBP6, CNTRL, CDH23, FARSA, TASOR2, HPRT1, PFKFB2, CTTN, ASXL3, WDR17, TCF25, CDH20, DNM2, ADGRD1, BAZ2B, ZNF227, L3MBTL3, ARHGAP10, PPP2R2A, SOX13, IRAK4, WBP4, PHF20L1, KIF11, NDUFAF6, JAM2, PPP1R37, GOSR1, SLCO2B1, AIG1, ARID1A, CHD6, GOLGA4, NFX1, OXNAD1, UBAC2, SMAD3, PRPF6, NUDT13, TOP1, TLK2, DIS3L2, BORA, DRC8, CEP57L1, NFAT5, GNAI3, CNPPD1, MATCAP2, ADARB1, ZBTB44, NSD3, RBFOX1, SLK, CNOT8, PCSK5, NR1D2, AACS, UAP1, EXOSC10, SLCO3A1, MTA3, SETD9, DNAL1, HMCN1, PRUNE1, IL12RB2, CACNA1C, PLCB4, MNAT1, LRRC1, AP4M1, LRRK1, AFTPH, STRN, TCN2, RAI14, CSMD2, LRCH1, VEZT, MORC3, ARHGAP29, GALNT10, ACSM3, DEPTOR, SNX25, KTN1, ZDHHC14, ALG11, KNL1, FAM91A1, FGD4, RNASEH2A, KIAA0319L, SLC9A8, PCNX1, PTBP1, ADGRB1, PIK3C3, ZNF521, LDLR, NFIC, RBM25, SMTN, FMNL2, TLE4, ELP3, FAM135A, ADAMTS16, TENM3, EFR3B, TRMT13, KLHL29, SEMA4F, DPY19L4, HOOK3, EFHC1, TBC1D22B, CRIM1, NEK7, BBX, SMYD2, USP3, DNAAF1, TMEM144, STK32A, TDRD3, ZSWIM5, VPS11, MBOAT1, FHDC1, LTBP4, KSR1, JARID2, CLIP4, MLIP, CHP1, CNPY4, ESCO1, SAMD4B, NOL11, CNTN3, CNTN4, SEMA3F, GRAMD1A, METTL22, CSGALNACT2, FSD1L, TAF4B, ZNF148, PREX2, DAZAP1, TYW3, DLGAP1, BCL2L13, PTPRZ1, SHROOM2, KIF15, WWC2, SLC30A7, EXD2, SAAL1, AP4E1, KRI1, EPHB2, GSTCD, SLX4IP, SELENOO, KATNIP, WDPCP, EEF2K, P2RX4, PROSER3, DIP2B, TTC4, AOX1, XYLB, PIK3CB, EFNB2, TRMT1, PRKCB, CSE1L, FBXL17, TGS1, FHOD3, USP48, CREBL2, ITFG2, SYT9, MYBPC2, UBAP2L, NPAS1, TIMMDC1, AGO1, WDR36, ADGB, IFT81, HMBOX1, ME1, RALGPS2, SLC25A44, PRKD1, USPL1, MAP4K4, HSPA4L, MOK, TSC2, SLCO1C1, IPCEF1, PEX7, GNA12, RIF1, PCGF6, SPAST, PHF3, ASXL2, CELF2, GCC2, SACM1L, DOCK3, ETV6, NLN, BBS4, MRPL4, SENP5, RBMS3, OIT3, KCMF1, DEF8, UBAP1, ZC3H7B, CYFIP2, HSDL2, PACRGL, HERC2, FLNB, ZCCHC7, HNRNPM, NFATC2IP, FAM20B, ST18, OPA1, NKD1, YTHDC2, MSH2, OGFOD1, PRKCA, RNPEP, MAN2A1, ROR1, BCKDK, ZFP90, TMC7, EVA1C, TTC39C, DEF6, PAPPA, TULP3, TTPAL, CPNE2, MFN2, DISP3, PRPF39, CRB1, TADA2A, CHD9, DHX35, MOV10L1, WDR11, EP400, USO1, MTMR3, FBXO42, PIP5K1A, ZMIZ1, SMARCA4, KIAA0586, MTMR14, SORCS3, TM9SF2, HHAT, GALNT7, FN3K, ADGRL3, FAM53B, SYT14, TBC1D22A, USP15, SDHAF2, PLA2G4A, PTPRC, NCOA7, SHROOM3, PDE3A, PHYHD1, GLI3, LCP2, ADAM28, CAMK4, TIMM22, SLC24A3, SCP2, PPARGC1B, DCTN6, RNF121, OGA, ZNF326, TRNAU1AP, SENP2, ATCAY, FAM13A, MAP3K4, PKN1, TRPM7, MAP3K21, PLCE1, VCAN, NKTR, CAMKMT, TTC28, ANKFY1, KL, TEX26, ANKRD42, TET3, ZNF341, WDR48, ZKSCAN3, RAPGEF2, ATM, MARCHF6, XPNPEP3, PLBD2, PHACTR1, LRMDA, KHDRBS3
Column: elife-69148-supp2.csv--Ensembl_ID
Caption: circRNA expression. The circRNA ERC1 and many other examples from our data (Figure 2B, **Supplementary file 2**)  Non-conserved (human-specific) and background circular RNAs

Paper: PMC8516421
